Gene lists read by software from the paper's tables and supplementary files (Rummagene). Names were converted to human gene symbols, whatever the organism studied; row order is not kept.

Genes (455): ZNF436, BCL10, PRCC, RUSC2, GPN1, MS4A6A, SUGT1, CREB5, RNF103, GNG12, PRX, GNB1, S100A13, STIP1, RANBP6, DCLRE1B, NUCB1, NT5E, MICAL2, PLCD1, CNDP2, PTGES3, PLEK2, PLA2G6, LDAH, RASSF9, TSPYL2, APBA3, NDRG1, LTBP1, PCDHGA11, PCDHGA6, DUSP2, SUMF1, NOCT, KDM4B, HIPK1, SERPINH1, TPD52L2, PAPOLA, NFATC1, RANGAP1, DNAJB2, PTGS2, ABCD1, DHRS3, EDNRA, QPCT, BCL6, KCTD11, RHEBL1, IER5, ZBTB41, TSPYL4, RCBTB1, HEATR5B, DISC1, SOX13, ANKAR, GAP43, BHLHE40, CYP4B1, SEC31A, CRYM, HNRNPUL1, SETD2, ZNF385B, N4BP2L2, CMTM7, UBE2I, NKIRAS2, KANK4, IL33R, RGS2, CHTOP, PCDHGA10, RBPMS, FXR1, CACNA1G, ITPK1, EFHD2, BAG3, PAQR4, DGKE, RAB10, HSPA9, PCDHGA12, FOS, ST13, PARVB, GLUL, HSPA1L, RXRA, BCL2L15, ATP2C1, TBX3, CDCA4, LRRC59, TMPRSS9, NBPF10, WDR38, DNAJA4, AP4B1, FOXO1, PTMS, DNAJC24, NBPF1, CHRNA5, NCAPH2, APP, ATF3, PGF, RSRC2, CHST3, RBBP5, KLC1, CLTB, DTX2, HYPK, FBXL14, TRNP1, CPS1, EPHA2, PTPA, CDC42BPA, EIPR1, DNAJB1, GCLM, COPS5, NUDC, FST, SECISBP2, ACOT7, TCP1, ARMC5, ATP8B1, SLC4A10, OBSCN, KLHL25, HSPB8, CXCL8, GREB1, SESTD1, HSPA8, SLC9A3, NFKB2, EIF5, NOP58, PCDHGA5, PHF8, SERINC4, HSPA4L, HSPA6, ILF2, CLK4, MORC4, SP140, TRMT112, DUSP5, TCEAL9, XDH, AGGF1, CRYAB, H2AX, ZNF747, AHDC1, DUSP10, PRRG4, GPHRA, TULP2, ANXA11, CCT4, MAP4K1, IQSEC1, LBH, CLK1, FOSL2, RYBP, C2orf66, HK2, HSP90AA1, NNAT, F11R, FCN3, RIN1, MEFV, CGAS, BCO2, CCDC121, OSBPL1A, ESRRG, DNAJC7, UPP1, PDGFA, RHBDD1, GLYCTK, LMNA, CCL20, PARP12, RAI1, VIPAS39, SLC26A4, CDC40, UBC, KLRK1, ATG7, EIF2B5, TNFRSF8, TNFSF14, WWP2, KCNQ2, CCN1, SCARB2, METTL16, CCAR2, MPND, MROH9, MARCHF4, CES2, HSD17B7, TRA2B, SH3BGRL3, PEA15, KIF26B, NDUFB4, SS18L1, DUSP1, ABHD16B, ZNF227, TEX19, TBL1X, ACBD3, LRIF1, HSPA4, ATP6V0B, EFEMP1, ENGASE, ANKRD37, TPP1, TPT1, IL1RAP, MRTFA, SPTAN1, KLHL20, DDX20, SLC35F3, FRS3, HSPB1, PRKCE, AZIN1, ZNF473, TUBB1, RBM47, DEDD2, PCDHGA3, ZNF44, POLR3GL, MTAP, NUDT4, C2CD3, PTPRE, CHIC2, KLF10, INTS2, TMEM161A, SMARCC1, SRGAP3, GML, TM2D3, TENT5A, ZC3HAV1, DNAJA1, MITF, PLXNC1, SPATA21, KLHL27, DSCAM, CD44, TMOD3, PAX5, SPHK2, NGF, NXT2, CHORDC1, MMRN2, JMJD6, HRH1, CFLAR, MBOAT7, RPS27, HSPA1A, LRRC23, NUDT9, UBB, CACYBP, CTH, MCEE, RALY, CACNA1A, BDKRB1, TYW5, EPHX1, EIF2S2, HSPB2, FBXO47, CLIC2, SACM1L, USH2A, MAN1A2, ADGRF4, SIM2, CSRP2, FTL, SNAP23, FMNL2, GPATCH3, HSPD1, CASP10, BRF2, NEDD4L, CNN2, HBEGF, PRKCSH, NKRF, ITGA5, CCNO, TMEM97, ZNF250, PDZD2, TMEM95, CBY1, BCL2L1, LTBP4, MSX1, ENTREP3, MALL, NAA16, PLEKHA4, PIGL, RRAD, ALDH3B1, TJP3, MAP2K2, GPBP1, ZNF34, USPL1, SIPA1L3, PPP1R15A, KLLN, ACTRT3, HNRNPA2B1, ARL9, PCDH7, GALNT10, S100A14, KBTBD8, MACF1, BAIAP2, GNA15, EIF1AD, SPR, CR1L, ARID5B, CABIN1, CPE, FEZ2, ANKRD11, HIBCH, PTPN22, NOP16, PRKAG2, HEATR1, CTNNBIP1, CELSR1, PRSS55, DNAJB6, HCN2, IL7R, SLC35F6, HSP90AB1, GRIN2D, HMOX1, ADM, PDE4DIP, DBP, PNMA8A, KCNN1, POLRMT, ACER2, RNF43, SRPK2, CTNNA2, TRIML2, CHST11, SERHL2, ANK1, ZNF197, HSPH1, ABHD11, CRYBA4, COL2A1, HNMT, CBS, AHSA1, MORF4L2, PTPRN2, PRDM10, PLOD3, LAMC1, WDR26, POLD4, CDC42EP3, SERPINE1, DNAJB4, AGTRAP, PRKG2, MATCAP2, TUBD1, HOXA1, AGAP1, CCT7, RND3, PCID2, JUN, CPEB4, PDLIM5, ACSL3, FGF18, ADGRB1, SLC5A3, LGR6, TFPI, ZFAND2A, ABHD5, GPR4, TRIB1, PIWIL2, FKBP4, ABTB2, SARAF, ASTL, ACVR1B, CAPRIN2, RAB5C, MRPL18, LGALS4, WHRN, REEP3, ALOXE3, CAVIN3, NFYC, CHP1, RGS12, CENATAC, DRAM2
Column: tx2c00131_si_004.xlsx-Fig_5B_data-TABLE_S3_CORE_GENE_TARGETS_HSF1_KOVACS_ET_AL; tx2c00131_si_003.xlsx-Fig_5A_data-HSF1_KOVAC_same_dataset
Caption: tx2c00131_si_004.xlsx

Genes (673): BLTP3B, OGDHL, YIPF6, EXOSC3, BPNT2, TFRC, KLHL17, SLC7A11, BAG3, GALNT1, AFTPH, CLU, GCLM, PRDX1, PHLDB2, DCTN4, RARS1, CMPK1, CSNK2A2, UCK2, RAB18, PAFAH1B2, MICU2, ADI1, ABCA7, RNF216, MORF4L1, WASHC2C, GFPT2, RNF8, TMEM168, MANBA, NUP153, MECOM, ZNG1B, BAG2, CTSL, KCTD20, YARS1, SEMA6C, RBM19, ABCC4, HSPA8, CCT6A, FYTTD1, PPP1R15A, PIGQ, NARS1, LRRC45, DACT1, GNAI3, ODC1, GPATCH2L, TMED7, CHTF18, EIF5, TSR1, NAGLU, PLCXD1, MFAP3, RHPN1, PRPF40A, PSMC1, RFLNB, VEZT, FXR1, TRIB2, USP46, FBXW10, ETF1, SIVA1, CLINT1, EPDR1, PPIL4, IDS, ESF1, MAFG, AHSA1, STK40, DOCK4, EDEM3, FAF2, PRDX6, TXNIP, ABCD3, DCPH1, SYT2, MTIF2, PKN3, TLR1, SGSM2, AIDA, PAPOLA, RXYLT1, NR4A2, NUFIP2, GFM1, NQO1, SNAPC3, ZPR1, SLC1A4, HKDC1, EPB41L4B, NOCT, EIF2A, TRIB3, HBS1L, NAA50, OBSL1, MAP3K12, KIAA0232, HSPA13, PDGFC, MAK16, RASSF7, RECQL4, IL27RA, HSPA4, RRAGD, ENGASE, RAB26, REPS1, KIF21A, UBC, ANXA5, KPNA4, SLC30A5, CEBPG, AKR1B10, OTUD1, PIP5K1A, SERINC3, MTMR12, TALDO1, DDX21, TMUB2, RCN1, TGS1, AIRIM, CUL3, VPS35, TNIK, STYK1, AGFG1, DEPP1, OTULIN, DGKG, CSDE1, VPS54, TUBGCP6, PSME1, ZNF608, ATP1A3, PHKG2, AHCYL1, NCKAP1, IDH3A, FANCE, SPATS2, SLC38A6, PPP4R3B, NSUN3, GHITM, TLK2, ABRAXAS2, STRN3, GSR, SNW1, LPGAT1, CEP290, SLC35F2, HOXB7, CDC20, CALU, BMP6, SHC1, KIFC2, IDE, FERMT2, CADM1, TBK1, KCMF1, HMOX1, MAN1A2, TAF5, H1-0, FBXO28, SET, SPX, SENP2, CBR1, TICAM2, ACSL1, PPT1, FJX1, DNAJC7, FLRT3, DNAJB4, GNPDA1, CDK10, PDE5A, CCT7, PGP, SAPCD2, LRRFIP2, NRP1, ZNF697, SMG8, AP3S2, OPA1, BCL2L13, CCDC59, TMEM209, DNAJB11, OXCT1, SRPX2, ARCN1, CES3, ACER3, TNIP3, PPP2CA, RUSC2, MFSD12, ZDHHC18, HSPB8, GOLGA4, NOAZFP, CLCC1, HSPA9, FKBP14, NUP43, FXR2, NOLC1, ASF1A, ERP44, TUBA4A, COMTD1, PLD1, GBE1, PTDSS1, ASNS, SLC1A5, ENOX2, EARS2, FAM91A1, RAB21, MERTK, TOP3B, SSB, TOMM34, STARD7, SEMA3C, LYAR, FTL, CORO1C, VIM, SLC16A7, TRIM54, FBXO44, MORC4, CANX, OSGIN1, AMFR, SMOC1, ITGA10, SLTM, AKR1C3, KTN1, HMG20B, RANBP9, DNAJA1, TUBB3, SRXN1, DDB2, SLC41A2, UNKL, MSN, ANKRD42, PGGT1B, MATCAP1, CLIP4, CDKN2C, SPP1, STAU2, ARRDC4, DESI1, MAPRE1, ZNF426, WDR26, PRKAR1A, TMEM87A, FOSL1, ZFTRAF1, LAMA4, BRAP, CDC123, RPAP3, GTF3C3, ZRANB2, CSNK1G3, PDIA3, TOR1B, FTH1, NT5C, AIFM2, H4C15, SSR1, PLAA, TVP23C, TRIM16, H2AC6, DKC1, TRIM4, F2RL2, PLAT, NUMB, STAT6, RIT1, NAA30, NCOA3, DDIT4, ME1, JUND, UBE2K, RPS6KB1, RPS6KC1, ZNF678, NFATC4, SRP54, NCOA7, SFMBT2, CUL2, CFAP97, CLIP1, ACKR3, SRPRB, ACAP2, ATP11B, PITPNB, SLC3A2, NUCB2, DPP7, SUCO, ROBO1, STK24, YWHAB, PPP3R1, TXNRD1, NEK4, PCDH7, NR0B1, TM9SF2, SHOC1, M6PR, B4GALNT1, DHRS3, CARS1, MANF, H4C14, WARS1, H1-10, RNF6, TRIM44, IP6K2, CTNNBL1, LRP8, SFMBT1, PPP1R35, ARL5A, TMED10, CCSAP, SLC33A2, SEMA3B, EIF3J, RAB1A, PELO, CCDC47, SERPINE2, PACC1, CD44, VAMP7, TMTC1, ASPH, MEF2A, BACH1, AFG3L2, SYNJ2, ABCB1, NME3, ETFDH, RGS20, MAP2, CITED2, TMEM80, PAQR4, HOXB9, NOG, TBC1D9, SLC39A6, PHC1, SCCPDH, HAGHL, HPD, RABEP1, CSGALNACT2, ARFGEF1, AMDHD2, CEP20, BRD7, GLA, SPCS2, RBM27, NFE2L2, TM9SF3, NUCLEOLIN, KIF20A, HOXB6, CXXC4, PSMD12, HTATIP2, TARS1, DDT, RIMOC1, SLC6A15, VDAC2, NBN, AKR1C1, CROCC, SARAF, ALDH2, GPAT3, USP38, LIFR, MLH3, IKBKG, TMEM39A, DYNC1LI1, GNA13, SPART, SGTB, SLC39A14, PREPL, PRKCI, CTBS, PTP4A2, ETV5, TNFRSF12A, LAMB2, RAB10, UBQLN1, ANXA7, KIF5B, VDAC1, UTP15, PSMD11, XPOT, ZBTB41, RRAS2, DESI2, VPS41, MCUR1, TYK2, DNAJC10, MAMDC4, HSP90AB1, NXPE3, TOR1AIP2, WWP1, ACTR3, NRG1, SLC2A8, TWSG1, DNAJC3, NQO2, TRPT1, KIF2A, PIK3R3, KLF9, BTBD10, STIP1, RAB5IF, AVEN, MOV10, TRAF1, PRPF18, HOXC6, TMBIM6, GABPB1, ENTR1, SPG7, EIF2S2, MRNIP, SEH1L, METAP2, AK4, STT3B, YES1, ATP10D, TIMM17A, PTGS2, ACAP3, CLIC4, WDR90, RB1CC1, TAF4B, HSPA5, ATMIN, KIF14, MRPS30, NLN, GGNBP2, LRP12, ID3, DENR, KIAA1191, AKR1C2, ZNF189, SDE2, ATXN10, SERP1, PITHD1, METTL26, TSHZ2, NIPA2, ACBD3, EIF4G2, FECH, ALDH1L2, PHAX, MTPN, USP10, SGSM3, E2F6, SULT1A1, TTC17, SEL1L3, BCAP31, TYW3, MAPK6, TMED2, ARPC2, LYPD1, SUPV3L1, TONSL, RFFL, AKR7A3, B3GALNT2, OSBPL11, SCFD1, SLC30A6, RPL22L1, MYO15B, GPHRA, NOXA1, GPR39, USO1, MSANTD3, TCF25, TFE3, GFPT1, MTDH, ASAP2, SLC48A1, GABARAPL1, CBFB, WDR43, RAB14, ZEB1, MGST1, C22orf23, PPM1B, SDCBP, NSUN2, FUBP3, RHOT2, MIER3, PPP1R16A, RNF11, STAT2, SEMA4C, EID3, ERO1A, ZZZ3, SPSB3, TMEM33, RTN4, CEP85, IQGAP3, NBEAL2, KEAP1, SLU7, RIN2, HDAC6, SRP72, SAMD8, LMAN1, ERI1, PIDD1, EFNA4, HSP90B1, EIF3D, ZNF148, MTHFD2, TMED5, ARL8B, ACTR1B, GTF2E2, NOL10, TK1, SLC12A8, LIG1, DNAJB9, CYBC1, CCT5, PEA15, PBXIP1, RWDD2B, KLF6, GOLM2, TCP11L2, YME1L1, SPANXA2, ENTPD7, SLC25A32, SKIC2, LPCAT4, ABHD4, PIR, SQSTM1, PPP2CB, CTDSP1, TMT1B, PLEKHH3, GCLC, IFRD1, SLC16A1, FBXO30, RNF10, ISY1, SEC23B, PEX19, SLCO2B1, G6PD, ZBTB20, SLC7A5, ITCH, KPNA1, LSG1, SPTY2D1, MYC, FNDC3A, TNFRSF1A, DNTTIP2, CMAS, KIF3B, MAP1A, SUZ12, PNPLA8, NECAB3, DDTL, NRCAM, RPL7L1, CSNK1A1, STX3, TMOD3, NEURL1B, PGD, SLC35E2B, RFNG, CUL1, IL6R, ENC1, UGDH
Column: tx2c00131_si_004.xlsx-Fig_5B_data-NRF2_Ibrahim_2020_Antioxidants_suppl_table_3
Caption: tx2c00131_si_004.xlsx

Genes (1040): TYMP, HCFC1R1, PRKAA2, FUT3, CRB2, THAP8, ARHGAP4, RORA, RAB19, SLC5A6, SLC35E3, ST8SIA6, TBC1D3, EFCC1, PER1, HERC3, KCNJ8, PCSK4, SLC27A4, CECR2, LMO7, VWF, PSORS1C2, SCNN1G, DHRS13, OOEP, BIRC3, SAPCD1, TMEM45B, GRIN3B, NAGS, UNC5CL, SRGAP3, JUN, JAKMIP1, ADCY5, AMPH, ADCK1, AKAP5, RBM24, RNF223, LDHD, GPR3, GPR155, SOAT1, PITX1, QSOX1, TSC22D2, CNNM1, PIM1, ARK2C, CORO2B, INSYN2A, SLC6A19, CCDC86, NDUFAF6, PADI1, HDAC9, KCTD11, ZNF449, NGEF, NXPH4, FANK1, GALNT16, PGK1, PIAS2, RUNX1, DOLK, BAG2, YPEL1, RTL8C, FAM117B, MON1A, ITPR2, GPR37, CASTOR2, ALDOC, CLGN, METTL27, ZNF345, DSC2, CALD1, RIPOR3, FCMR, MPZL2, BRWD3, PCDHB3, NUAK2, VPS37D, HOXB6, OBSL1, ADAMTS15, TH, PRR29, BTN2A2, RAP2B, INHBE, MDGA2, ROBO3, ZBTB25, CCDC17, GDF15, TRIB2, SPRR1B, TUBA4A, FOSL1, BRINP2, SAP30, PPP2R2A, FAM167B, MNMIP1, LPAR5, ACACB, MAFF, SOX9, KRT7, MFSD2A, NYAP1, PBXIP1, PCED1B, JPH2, PYGL, PAM, ASRGL1, TXNIP, MT-ND1, ACE2, FAM222A, GOLGA6L4, RAB26, AXIN2, NECAB2, C1orf54, KLHL31, MPI, SLC47A1, KDM4C, FABP6, SLC4A8, FOXI1, AGO4, STIMATE-MUSTN1, P2RY11, ELF5, GAD1, BCL11B, AFF2, RNF122, ASCL2, CSRP2, PCP4L1, RIMKLA, STAT6, IER3, C8orf58, BDH2, ISM2, ELF3, DIO3, FAM47E-STBD1, SERPINB9, STYK1, DAGLA, EFNA3, MYO15B, CALCOCO1, UTP20, CFAP184, ATP10D, DGAT2, IFNAR2, SEMA4B, SNTA1, RHCE, PCP2, NREP, PIP5KL1, LIMCH1, IGFBP5, PLIN2, APAF1, P4HA2, TEX19, DLL1, ECE1, SRD5A3, PEX11A, RCAN1, DNAJA1, CDCA7L, VWCE, RPL7, C4orf36, INSIG2, MYO7A, SCLY, ZCCHC24, FBN3, TIPARP, IGFBP6, INHA, DYRK4, MIF, CELF5, CYP1B1, LRATD1, ITGAE, PEAK3, PDZD7, ANG, SMAD9, GALNT18, STARD4, COL17A1, TM4SF19, CDIP1, MUC20, GPI, KCTD12, EGLN3, CIART, DAPK2, SPATA12, HSPBAP1, PRSS22, GYS1, LOXL2, GPRC5A, CDNF, HK2, BTN3A2, PXDN, GPR173, IPO13, PDE4C, RRS1, IL1R1, NCKIPSD, SLC25A33, CXCR4, ACSBG1, ARHGDIB, HES6, FTL, SRPX, TAP1, MARS2, GPR132, TGFBI, TPM2, NTRK2, KIAA1549L, PGRMC2, PRELID2, ITGA2B, CCDC80, CSTPP1, DDR1, ANKRD9, ATOH8, ADGRF4, IMMP2L, SPNS2, VANGL2, ANGPTL6, EXOC3L1, RRP9, RRP12, LTV1, SCAPER, CCDC183, SAMTOR, PLCH2, LAMB3, PGM1, FCRLB, ZNF81, STRIP2, TTYH2, DDX41, KRT4, RNF208, FXYD6, H2BC15, KRT16, FHIP1A, MROH6, ELOVL4, PLA2G4D, WDR54, PCSK1N, MAP3K8, RET, CRYBG2, CCDC69, PPARGC1B, SYNGR3, ABCA4, HHIPL2, CAV1, CACNA1B, CRIP1, PAQR5, COL13A1, TBC1D8B, MPV17L2, MIX23, DIO2, RBM43, IFI27L1, NEK10, C1RL, TOR3A, SPSB4, LNPK, SGK1, NALF2, APCDD1, MYO15A, ADAM12, SLC11A1, LRRC4B, MSANTD3, ZNF613, SOWAHD, PCDHB7, TET1, THEM5, FAM162A, FAM169A, EBF2, TMEM123, HEY1, LTBP2, RIMBP3, MXRA7, NPTX1, NOD2, ANK1, PLAGL1, BCKDHA, ACAP1, PEAR1, CCR1, PLAUR, P4HA1, CD22, TMEM156, P3H3, NOL3, QPCTL, DUSP15, VWA7, SPOCK1, DIPK2A, ATOSB, RNF39, MUC1, AKAP12, SLC2A1, SGPP2, SPTBN4, CEACAM5, MEX3D, RELT, ZDBF2, GPER1, CAVIN1, TMEM45A, ITGA5, ORAI3, TMBIM1, RUNDC3B, DOK3, NKX3-1, PLXNB3, NDUFAF4, PHLPP2, LPCAT2, HMGCL, ZNF511, RAB11FIP5, CNFN, JAM2, FGF11, KRT17, RPS17, ZNF423, SLC38A12, MMP16, RPP40, FGFR3, STIMATE, HACL2, HERC5, DBP, IL1RN, BMPER, PDE10A, PHF21A, MST1, TLCD3B, SLC26A2, AJM1, NR5A2, CHAC2, NOP2, WDR62, MXD1, HLA-B, ARSB, LEF1, ADA2, SCARB1, NTSR1, CHST3, VEGFB, CD164L2, BNIP3, SACK1A, LIX1L, FOXN3, CHORDC1, FAM131C, NFATC4, ADPRH, RMC1, KCNIP2, FAM13A, S100A4, PPP1R27, GPR179, MTMR11, MAPT, DPYSL4, GBE1, SFXN3, LARGE2, ADAMTS9, BCAS1, RASD2, AMIGO2, KLF7, SH2D4B, PLIN1, OLFML2A, LY6D, PGAM2, C11orf96, S1PR3, PRSS27, MMEL1, ALOX12B, PLXNC1, STC2, TMEM107, COA7, NIM1K, SRPK3, INHBA, TRIM46, DDIT4, SUSD3, TMEM8B, HNRNPAB, SEMA5B, ANXA1, EFEMP2, PLK3, IQCN, MAP1A, SEMA4G, PLA2G4F, SLC27A1, CHN2, KDM4B, RHD, TPK1, ASPH, NPC1L1, SHISA7, TMTC2, NPL, DCAF4L1, CCL28, ARID3A, KCNK5, GTF2IRD2B, RAPGEF3, VEGFC, SORL1, PFKP, CARNS1, CATSPER1, ZC4H2, CSF1, TMEM102, CCNG2, ZNF285, TUB, PGAM4, SDK1, SLC43A2, EGLN1, MTFP1, RBPJ, UBE2F, GBX2, MT1X, ZNF84, ARID5A, FOSB, SLFNL1, PDGFRL, LRRC3, STRA6, HILPDA, WSB1, CCNO, SPAG1, FUT7, DSP, PTPRH, PPP1R3C, MYOM1, PLEKHA2, KHDRBS3, FGD5, CITED2, RGS16, POFUT4, LONRF3, SEC14L5, MAST1, BOC, FAT4, DUSP19, FBXL6, SEPTIN6, ANGPTL4, SCD, SLC29A4, PDZK1, CCDC88B, CSGALNACT1, DIRAS2, LSM10, ZNF654, CLIP3, ANKZF1, ARRDC3, FAM110C, SH3BP2, C17orf67, ZNF160, EVA1B, KANK3, BRSK1, CADPS2, ANO6, GCH1, IGFBP3, SFTPD, DPP4, RPRM, RMDN2, PAG1, COL4A4, LINGO1, C2orf72, BPNT1, TANGO6, AHNAK, MFAP3L, CHUK, FZD8, TMEM145, CYP2S1, SRMS, NARF, KDM5B, SH3RF2, CASP14, CALHM6, SLC2A6, PGBD5, TPI1, FBXL8, COXFA4L2, LARP4, SWT1, RHCG, PRSS53, SLC44A5, WFDC2, ABCF2, ZNF185, CTF1, ABHD3, KBTBD8, TMEM143, TMEM26, VKORC1, ACOT7, LINGO3, LRRC75B, EEF2K, AHNAK2, C1R, DPCD, GRAMD1C, KDM3A, FBLN7, LOXL1, ZNF569, DUSP2, COL4A3, RLF, EFHD1, TLCD3A, DPYSL2, KRT15, ADORA2B, SLC35F3, HLA-DRB1, ENO2, ELOVL2, TMEM74B, TCEA3, ZC3HAV1L, S100P, FAM114A1, ANKRD37, IKBIP, DYRK3, NECTIN4, DARS1, SLC25A35, GABARAPL1, EDN2, HSF4, LRP4, DSCAM, KANK1, PSMB9, EMILIN3, PPP1R14C, PPM1N, HFE, PRKCG, CRY1, BNIP3L, LMTK1, TNNI2, MAPRE2, EMP3, LRRC4, IL17C, SPRY4, BLNK, RBM45, SLC46A2, BHLHE40, TCAF2, PLEKHS1, SYDE1, ANXA8L1, EN2, TMPRSS11E, CTPS1, PNMA2, ZIC5, IL2RB, MB, OSCAR, GPR146, LENEP, STC1, SYT17, ARTN, TMEM229B, GAPDH, CSF1R, ISG20, PDLIM2, PPME1, DOCK10, KIT, BTN3A1, NDRG1, FLT4, EIF4EBP1, SERPINA9, ACOXL, ALOXE3, GJC2, SEC14L2, DOCK11, TNFAIP8, PCOLCE2, DOCK8, RNF144A, SERPINE1, WDR77, DGKD, SPRY1, LRP1, AMZ1, FBN2, YEATS2, NDOR1, CCND3, CD68, BMF, RFK, SH3GL3, NFIL3, ARHGEF37, ITGAL, AHSA1, IRS2, BBX, NEXMIF, ZNF292, ZNF532, BCKDK, PDE8B, PROCA1, PPFIA4, AK4, MYEOV, HOXA13, BTG1, WNT10B, CACNA1G, DPYSL3, GPATCH4, SH2B2, ROPN1L, PGAM1, PDK3, ERO1B, SYTL3, SLC6A6, CD8A, TEX30, SERPINA12, DRD4, DNASE1, LMNTD2, HOXA4, ABHD6, UPK1A, KIAA1217, KCTD6, MT-CO3, TLE6, POGLUT2, ITPR1, FKBP4, RORC, ELOVL5, LYRM9, PDZD4, CERS4, CLMN, OSBPL6, TNIP1, NPR3, TMEM139, VEGFA, RIOK3, PLOD2, PTAFR, COL28A1, VAX2, ALDH1L2, ADM, TMEM94, MAB21L3, APOLD1, EPHA6, MICAL2, CYP26A1, RAPGEF4, AMPD3, FEM1C, PCDHB12, ERO1A, HEATR5A, PNPT1, PCDH19, ICAM4, CCN5, SLC28A1, ITGA10, SNTB1, PDK1, SORBS3, RCN3, SCN5A, HPN, EHD2, BIRC7, RNASE4, CCT6B, ADGRE2, TRIOBP, TRIM9, CALML3, GLRX, RNF183, THEMIS2, SLC35D1, ARMCX4, C20orf96, DOK7, ADA, HLA-A, KIF12, ATF3, JAKMIP3, EEF1AKMT3, SACS, ARHGAP30, CEP250, MOCOS, ARLN, NYNRIN, FAM117A, RAB3A, BOP1, TSPO, ALDOA, CKB, NRP2, PPP2R5B, CA4, IDE, DHRS2, FYN, PPP1R3E, SAMHD1, UCN, ZNF30, HMOX1, SLC7A11, FAM219A, DHX40, C2orf81, ZMPSTE24, NUDT13, RAB37, APLP1, LRP2BP, SEMA6C, PCOLCE, CLSPN, DNAH11, TMPRSS13, ZNF395, SLC2A12, SEPTIN4, CDKN2A, MT-ATP8, MYO16, FOSL2, TOE1, NTF4, SERPINF2, MAP7D2, PDGFB, PIK3IP1, FAM216A, FOXN1, SDF2L1, SAMD4A, IL17RE, RTN4IP1, CFAP96, IL27RA, ACSS1, PPP1R3G, SYT8, DQX1, MAOB, GPR65, PROS1, PGAM5, CHRNB4, CDK18, FKBP5, ATP6V0A2, GYG1, HOXA3, ATG9B, CYP1A1, SLC7A5, MT-ND2, EID3, MID1, SAT1, ZNF541, ENO1, S100A6, VTCN1, INPP5J, SLC2A3, ZNF337, VLDLR, C1orf116, C17orf107, LZTS3, CRELD2, CFAP20DC, TUBA1A, CES3, TCP11L2, TAFA5, HYCC1, TMSB10, CREG2, LAG3, ADORA1, OVOL2, PTPRN, PCDHB5, ALDH3B1, HSPH1, PFKFB3, LRP8, GJA3, LZTFL1, JAG2, PNRC1, DNAJC18, HYOU1, LPIN3, PADI2, CFAP251, ISM1, ODAD1, MALRD1, CDC25A, HLA-C, PTGS1, LDHA, ASPRV1, ATP1B1, ARMH1, SLC2A14, SERPINA4, CYP4F22, USB1, TTL, CCN2, ERRFI1, ANXA6, GPR157, ZNF404, NATD1, TRIM29, TFR2, EDARADD, SCFD2, FAM47E, SPAG4, ODC1, CA9, COL1A1, AXL, BCAN, HSPA1A, POU2F3, ATL1, HMGCLL1, GRK3, MXI1, MARK1, TNS2, EGFR, FOS, EVPLL, TPO, NUDT18, CDKN1B, ULBP1, PTPRD, CLDN14, GABBR2, NPAS1, BAG1, IDH3A, PKM, SBK2, BEND5, OXCT2, DTX1, EIF2B3, TNFSF10, TIGAR, SFMBT2, RGS22, EPHA3, LOX, TUBB1, PCDH9, SLC60A1, GPR19, HOXA6, ZNF581, RAB20, LRRC15, VIM, SLC45A1, STPG3, ITIH6, FRY, SSTR5, URB2, LGALS1, PFKFB4, SCNN1B, SNCG, TNNT1, ATP8A2, DEGS2, BMP8A, ZDHHC14, AKR1B10, SHC2, SRM, CORO1A, ZMYND8, RRAGD, CD109, SLC25A45, HSP90AA1, ETV5, SLC6A3
Column: tx2c00131_si_004.xlsx-Fig_5B_data-HIF1a_chan_et_al
Caption: tx2c00131_si_004.xlsx

Paper: PMC9580020 (part 1 of 2)
